Paper: PMC3064108
Source: Rummagene, which extracts columns of genes from supplementary tables. Genes are given as human symbols even where the study used another organism, and not in the table's order.

Column: 1340.nxml--Genetic_locus
Caption: after weighting. The β-estimates are the natural log of the odds ratios listed in **Table 1**  Type 2 diabetes risk loci genotyped in DPP participantsA = risk allele/a = other alleleAAN (%)TCF7L2CDKN2A/2BCDKAL1PPARGHHEXIGF2BP2KCNJ11SLC30A8THADACENTD2NOTCH2ADCY5WFS1CDC123IRS1CHCHD9JAZF1HNF1BHMGA2ADAMTS9TSPAN8MTNR1BBCL11ASLC22A18ASZBED3PROX1GCKTSGA13VPS33BHNF1ADGKBGCKRPLEKHF2BCL2A1
Genes (32): TSGA13, HHEX, ARAP1, TSPAN8, ADCY5, PROX1, THADA, CDKAL1, JAZF1, NOTCH2, PPARG, TEAD1, ZBED3, TCF7L2, MTNR1B, SLC30A8, PLEKHF2, HNF1B, IRS1, GCKR, KCNJ11, ADAMTS9, IGF2BP2, HNF1A, BCL2A1, DGKB, GCK, WFS1, CDC123, BCL11A, HMGA2, VPS33B
